Paper: PMC9281473
Gene lists read by software from the paper's tables and supplementary files (Rummagene). Names were converted to human gene symbols, whatever the organism studied; row order is not kept.

Column: DataSheet_1.docx-0-Gene
Caption: MA, USA. A list of all primers included in this array is described in **Supplementary Table S1**  Click here for additional data file
Genes (40): IL6, CD86, CCL2, HPRT1, CD36, SLC7A11, ARG1, PKM, CXCL10, G6PD, OAT, IL10, IL12A, DPP4, SHPK, SLC3A2, SLC1A2, MRC1, CD68, GGH, SLC2A1, SLC1A5, STAT1, CXCL8, ACTB, VEGFA, MSR1, GLS, CD163, HLA-DRA, IL23A, GLUL, CD14, TNF, ARG2, CD80, CCL22, B2M, CHORDC1, GAPDH

Column: DataSheet_1.docx-1-Gene
Caption: MA, USA. A list of all primers included in this array is described in **Supplementary Table S1**  Click here for additional data file
Genes (43): SLC2A1, B2M, DPP4, HPRT1, ITGA2, ACTB, ITGA4, WEE1, GATA4, ITGA1, NOTCH1, NANOG, CEACAM5, TWIST1, TWIST2, KLF4, CD38, SOX2, LGR5, NOTCH2, CDH1, CA9, WNT1, PROM1, CD24, GATA3, BMP7, NOS2, CD34, LIN28A, ZEB2, ZEB1, ALCAM, ITGB1, SNAI1, CD44, GAPDH, CDH2, VIM, KLF17, SNAI2, MSI1, ALDH1A1
